Source: Rummagene, which extracts columns of genes from supplementary tables. Genes are given as human symbols even where the study used another organism, and not in the table's order.

Genes (7): DLX5 THSD7A GRB10 IGF2 ILK NDN CPA4
Column: ehp-127-057005.nxml--Gene
Caption: Cd concentrations also associated with z-scores for birth weight, birth length, and head circumference (**Table 4**)  Parameter estimates of overall and sex-specific associations between placental gene expression levels with z-scores for birth weight, birth length, and head circumference that were adjusted for maternal age, maternal educational attainment, and maternal smoking during pregnancy in all models and additionally adjusted for maternal race/ethnicity in RICHS; these analyses were performed within the strata in which these genes yielded FDR-significant associations (FDR q<0.05) with log-CdBeta (95% CI)DLX5H19NDNIGF2-ASIGF2THSD7ACPA4MaleGRB10ILK

Paper: PMC6791491
